Paper: PMC6528291
Source: Rummagene, which extracts columns of genes from supplementary tables. Genes are given as human symbols even where the study used another organism, and not in the table's order.

Column: 13287_2019_1240_MOESM1_ESM.docx-1-Gene
Caption: In our previous publication [**1**]  Figure S1. Gene expression studies of additional ROS-related genes that are not included in Figure 1b. Figure S2. VS-ASCs have increased ROS when compared to SC-ASCs in the lower passage. Figure S3. Effects on adipogenesis are specifically mediated by ROS. Figure S4. Ascorbic acid treatment generally decreases both glycolytic and oxidative respirations. Table S1. List of subjects used for this study. Table S2. List of RT-qPCR primers-oligos 5′ to 3′. (DOCX 3731 kb)
Genes (13): XDH NOS3 SOD1 CAT NOX1 CYBB NOX3 HMOX1 NOX4 SOD3 GAPDH SOD2 NOX5
